Paper: PMC11703992
Source: Rummagene, which extracts columns of genes from supplementary tables. Genes are given as human symbols even where the study used another organism, and not in the table's order.

Column: 11_2024_Article_1965.nxml-Table_5-Antibody
Genes (5): DDIT4, GAPDH, IL6, MCL1, PTPRC

Column: 11_2024_1965_MOESM1_ESM.xlsx-Table_S1-Unnamed_3; 11_2024_1965_MOESM1_ESM.xlsx-Table_S2-Unnamed_3
Genes (38): AHNAK, ANKRD12, ANXA1, ARHGAP15, ARID5B, ARL4C, CCR6, CD2, CD52, CDC14A, CLDND1, CORO1B, CRIP1, CRIP2, CXCR4, EML4, EZR, FAM107B, FOS, GSTK1, IL32, JUNB, JUND, LMNA, NOP53, PAG1, PBXIP1, PTGER4, RGCC, RORA, SLC2A3, SYNE2, TENT5C, TNFAIP3, TNFRSF25, TNFRSF4, TOB1, TTC39C
